Gene lists read by software from the paper's tables and supplementary files (Rummagene). Names were converted to human gene symbols, whatever the organism studied; row order is not kept.

Genes (6): HTR1E, PSMD1, RPS18, RPS23, RPS27, RPS5
Column: 12889_2021_Article_12230.nxml--Unnamed_5
Caption: each item’s outer loading (indicator reliability) on its intended construct are summarized in Table **4**  Preliminary item and subscale reliability of Psychological and Social modules (n = 41; PPLA-Q version 0.4)ItemS1S5S9S14S18S23S27S31

Paper: PMC8628133
